Paper: PMC6767722
Source: Rummagene, which extracts columns of genes from supplementary tables. Genes are given as human symbols even where the study used another organism, and not in the table's order.

Column: Supplementary_Table_S2_miR-122_predicted_targets.xlsx-TargetScan7-Target_gene
Caption: Supplemental Material, Supplementary_Table_S2_miR-122_predicted_targets - MiR-122 Promotes the Development of Colon Cancer by Targeting ALDOA In Vitro  Click here for additional data file
Genes (223): LMNB2, CLIC5, TBC1D22B, SSR2, SLC35A4, SLC39A8, RAP1GAP2, SNX13, GCNT4, TEAD3, CFAP97D1, GRAMD2B, DDR2, MIPOL1, KLHL18, POLR3D, RIMKLA, RBM47, CADM2, BCAT2, ATP6V1H, GREM2, SLC13A5, NICN1, RIMS1, NOCT, SMARCD1, CANX, ECE2, RFXAP, DENND2C, XIAP, LAMC1, G3BP2, ARL2, CCDC9, NOL4L, DAND5, FOXO3, PEG10, EPO, EVC, SLC29A4, IGSF5, GRHL2, NFAT5, GALNT1, ADGRB2, MEF2D, AGO1, SLC12A6, MGAT5, SLC41A1, NHSL2, RASSF5, RAD21, FOXP1, HHIP, SLC1A5, HECTD3, ZNF827, POMT2, OCLN, FGF1, RBP5, DICER1, SORT1, BRWD1, CS, MOSPD1, KAT2A, CDC25A, LARP4B, SLC25A29, BEST1, PAK3, ACP1, ST6GALNAC4, ESR1, NIT1, CLIC4, WDR55, SERP1, BACH2, CALCOCO1, HNRNPU, ERBB4, LUZP1, PITX2, FOXP2, CALM3, PTPRB, ADAM10, GNPDA1, DUSP2, PIP4K2A, SLC9A6, VAMP3, EGLN3, KIF5B, DR1, G6PC1, P4HA1, CHMP3, FKBP5, SP2, CBL, CTDSPL2, RGMA, USP46, LRRC14, NT5C3A, MRRF, PKM, SLC25A34, NPEPPS, DUSP4, PXMP4, NOD2, DEDD, SATB1, ARFGEF1, CTNND2, NEGR1, CCAR1, SUSD6, C18orf32, POGLUT3, NAA50, CDC42BPB, MYO9A, PIGS, SMYD4, PCDH7, FUNDC2, PDK4, SUCLA2, KDM2A, BHLHE41, USP53, ADSS2, STN1, MEIS2, FUT8, LNPEP, MICU3, STK24, SORCS1, RRAGC, PRKRA, PIGV, GPR107, KCNJ13, BOD1L2, NPAS3, UBE2G1, DLAT, SESN2, SLC7A1, H1-0, FOXK2, MASP1, NDRG3, MBNL1, PLEKHO1, PLXNA2, CPEB1, CREB1, TBC1D10B, HIF3A, GALNTL6, CCDC6, ARHGAP32, G6PC3, MRPL3, TP53, ZNF668, ANKIB1, CCNG1, CRY2, MMGT1, SLC4A8, CLIC1, IL1RN, ANKRD13C, CLCN6, BRPF1, SPOCK2, STX16, CCDC97, MAF1, NSD3, ZNF703, SLC25A51, RPL17-C18orf32, TBR1, CCNYL1, ALDOA, GIT1, IHH, PLEKHB2, RNF103-CHMP3, LRP10, SOX6, TFDP2, OTUD7B, SLC52A2, GATAD2B, ZBTB41, CTDSPL, DLG2, LRATD1, PDE7A, MLLT1, RALY, STRN, AKAP10, IL18BP, CTDNEP1, CD320, PLAG1, TFE3, SPRY2
